Paper: PMC6858565 (part 1 of 3)
Source: Rummagene, which extracts columns of genes from supplementary tables. Genes are given as human symbols even where the study used another organism, and not in the table's order.

Column: nihms-1539058.nxml--Substrate_name
Caption: these substrates are involved in different aspects of RNA metabolism and, particularly, mRNA splicing (**Table 1**)  A list of the validated essential PRMT5 substratesALYREFSUPT5HCPSF6SNRPBSFPQPNNSRSF1WDR33RPS10CCT4CCT7
Genes (11): ALYREF CCT4 CCT7 CPSF6 PNN RPS10 SFPQ SNRPB SRSF1 SUPT5H WDR33

Column: NIHMS1539058-supplement-Table_S2.xlsx-Table_2_1-Supplementary_Table_2_1_List_of_the_retained_introns_detected_in_the_transcriptome_of_THP-1_cells_using_DESeq2_algorithm
Caption: 2974 retained introns (RIs) in the transcriptome of THP-1 cells (Extended Data Fig. 4a, **Supplementary Table 2**)
Genes (1675): AAMP ABHD17A ACAA1 ACAD10 ACAD9 ACADVL ACCS ACIN1 ACOX1 ACOXL ACSF3 ACTB ACTG1 ACTMAP ACTR1B ADAM10 ADAM15 ADAR ADAT1 ADAT2 ADD1 ADRM1 AEBP2 AGAP6 AGO4 AGPAT2 AHSA1 AJUBA AK2 AKAP1 AKAP13 AKAP8 AKAP8L AKR1A1 AKT1 ALDH4A1 ALDOA ALKBH6 AMPD2 AMZ2 ANAPC1 ANAPC5 ANKLE1 ANKMY1 ANKRD10 ANKRD11 ANKRD13D ANKRD28 ANKRD52 ANKZF1 ANPEP ANTXR2 AP1S3 AP2A1 AP2M1 AP3M2 AP5M1 AP5Z1 APAF1 APBB3 APC2 APEX1 APH1A APOC2 APOO ARAF ARFGAP1 ARFIP2 ARFRP1 ARGLU1 ARHGAP30 ARHGAP35 ARHGAP4 ARHGAP45 ARHGAP9 ARHGEF1 ARHGEF11 ARHGEF18 ARHGEF2 ARHGEF7 ARID1B ARID3B ARL13B ARMC5 ARMC9 ARMH1 ARMH4 ARSA ARSD ASAH1 ASB1 ASB13 ASTE1 ATAD1 ATG13 ATG16L2 ATG4B ATIC ATL2 ATP2A2 ATP2A3 ATP2B4 ATP5F1B ATP5F1C ATP5F1D ATP5IF1 ATP6V1D ATP8B3 ATPAF1 ATXN2L AURKB AVL9 BAP1 BAX BAZ1B BAZ2A BAZ2B BCKDHB BCKDK BCL2 BCL2L11 BCL2L2 BCL2L2-PABPN1 BCLAF1 BCS1L BET1 BIN2 BIRC2 BIVM-ERCC5 BLTP3A BMP8B BORCS7 BPNT1 BRAT1 BRCA2 BRD7 BRPF1 BRWD1 BTK BUB3 C11orf24 C11orf98 C14orf93 C17orf58 C18orf54 C19orf25 C1orf159 C20orf96 C21orf58 C2CD2L C2orf42 C5orf24 C5orf34 C8orf33 C8orf82 CACNA2D4 CACTIN CALM2 CALR CALU CAMSAP1 CANT1 CAP1 CAPN15 CAPZA1 CARD8 CARD9 CARS2 CASC3 CASP1 CBL CBX3 CCDC137 CCDC14 CCDC30 CCDC57 CCDC86 CCDC88B CCDC88C CCM2 CCND3 CCNG1 CCNL1 CCNT2 CCPG1 CCR2 CCT3 CCT6A CCT8 CCZ1B CD164 CD276 CD37 CD46 CD70 CDC16 CDC20 CDC25A CDC37 CDC42EP3 CDC42SE1 CDC42SE2 CDCA4 CDCA7 CDCA8 CDIPT CDK1 CDK10 CDK13 CDK17 CDK5RAP1 CDK5RAP3 CDT1 CELF1 CELF2 CENPE CENPN CENPT CENPV CEP350 CEP85 CERKL CERS1 CERS2 CES2 CFAP298 CFAP410 CGGBP1 CHAC1 CHD1L CHD2 CHD3 CHEK1 CHFR CHI3L1 CHKB CHPF2 CHST13 CHTF18 CHTF8 CHTOP CIAO1 CIRBP CIZ1 CKAP2L CKLF-CMTM1 CLASRP CLCN7 CLDND1 CLEC11A CLIC4 CLK1 CLK4 CLN3 CMTM1 CMTR1 CNBP CNEP1R1 CNIH4 CNOT7 CNPY3 CNTROB COA6 COASY COG4 COL4A2 COL9A3 COLGALT1 COMMD3 COMMD3-BMI1 COMMD4 COMMD9 COPB1 COPB2 COPS5 COPS7B COPS8 COQ10A COQ4 COQ7 COQ8A COQ9 CORO1A CORO1C COX4I1 COX7A2 CPAP CPNE1 CPT1B CRACR2A CRBN CREB1 CREBZF CRKL CRLF1 CRLF3 CS CSDE1 CSF2RB CSF3R CSK CSNK1A1 CSNK1D CSNK1E CSTF3 CTDNEP1 CTNNB1 CTPS1 CTSS CUL5 CWF19L1 CXXC1 CXXC5 CYB561A3 CYBA CYLD CYP1B1 CYTH2 CYTH4 DAP3 DAZAP1 DBF4B DCAF11 DCAF15 DCAF7 DCAF8 DCLRE1B DCLRE1C DDA1 DDIT3 DDX17 DDX20 DDX23 DDX27 DDX39A DDX3Y DDX5 DDX56 DEDD DEF8 DEGS1 DEK DELE1 DENND4B DENND4C DET1 DGAT1 DGKZ DHCR24 DHCR7 DHX15 DHX30 DHX8 DICER1 DIDO1 DIMT1 DIS3 DIS3L DKC1 DLGAP4 DLST DMAC2 DMXL2 DNAJB12 DNAJC4 DNAJC9 DNM1L DNMT1 DNPH1 DOCK8 DOK3 DONSON DR1 DRC8 DSN1 DTD2 DUSP3 DYNC1LI2 DYNLT5 E2F4 EARS2 ECH1 ECHDC2 EDC4 EDEM3 EDF1 EDRF1 EEF1A1 EEF1B2 EFCAB10 EHBP1L1 EIF2A EIF2AK1 EIF2B4 EIF2B5 EIF2S3 EIF3B EIF3G EIF3M EIF4A1 EIF4G1 EIF4G2 EIF5 EIF6 ELOB ELOVL1 ELP5 EMC10 EME1 ENDOV ENG ENOSF1 ENTR1 EPB41 EPB41L2 EPHX1 EPOR ERAL1 ERAP1 ERCC3 ERCC5 ERI1 ERLIN1 ESD EVL EWSR1 EXO5 EXOSC7 EXOSC8 EXOSC9 EZH2 FAAP24 FAM120A FAM193B FAM204A FAM32A FAM3A FAM76B FANCA FANCL FASN FASTK FASTKD3 FASTKD4 FBRS FBXL15 FBXL6 FBXO22 FBXO8 FBXO9 FDPS FEM1B FEN1 FES FGD1 FGFR1OP2 FHIP1B FHIP2B FHOD1 FIGNL1 FILIP1L FKBP1A FKBP2 FKBP4 FLII FLNA FLYWCH1 FMC1-LUC7L2 FMNL1 FMO5 FNBP4 FPGT FRY FTL FUBP1 FUCA2 FUS FXR1 FYCO1 FYRD1 FZD6 GANAB GAPDH GAREM2 GARIN2 GARS1 GART GATD1 GBA2 GCDH GDAP2 GDF11 GEMIN4 GGA2 GGA3 GIGYF1 GLA GLG1 GLMP GLT8D1 GLUD1 GLUL GLYR1 GMFG GMPPB GNAI2 GNAS GNB2 GNE GNL3 GNPNAT1 GOLGA3 GOLM2 GON4L GOSR2 GPAT4 GPATCH2L GPHN GPHRA GPN2 GPR108 GPR160 GRAMD1B GRB2 GRINA GRIPAP1 GRK2 GRN GRSF1 GSE1 GSK3A GSS GSTK1 GTF3C2 GTPBP2 GTPBP3 GUCD1 H2AZ2 H2BC18 H6PD HADHA HAGHL HAX1 HBS1L HDAC1 HDAC6 HDGF HECTD4 HGS HIBCH HLA-A HLTF HM13 HMBOX1 HMG20B HMGA1 HMGB1 HMGN1 HMGN2 HMGN3 HMGXB3 HNRNPA1 HNRNPA2B1 HNRNPA3 HNRNPC HNRNPD HNRNPDL HNRNPH1 HNRNPK HNRNPL HNRNPLL HNRNPM HNRNPU HNRNPUL1 HOMER3 HOXA10 HOXA9 HP1BP3 HSDL1 HSF1 HSH2D HSP90AB1 HSP90B1 HSPA14 HSPA9 HSPD1 HSPH1 HYOU1 IARS1 ICMT IDH1 IDH3B IDH3G IFFO1 IFRD2 IFT27 IFT88 IKBKB IL17RC IL1RN ILF2 ILF3 ILKAP IMPACT IMPDH1 IMPDH2 INAVA INCENP ING5 INO80 INPP5D INPPL1 INTS11 INTS6 INTS6L IP6K2 IPCEF1 IQGAP3 IQSEC1 IRAK1 IRF8 IRF9 ISG20L2 IST1 ITGA4 ITGAX ITM2B ITPRID2 IVNS1ABP JAK2 JMJD1C JPT2 JRK JTB KAT8 KATNB1 KATNBL1 KCNN4 KCTD15 KDM2B KDM3B KDM5C KHDC1 KHDC4 KHSRP KIAA0930 KIF17 KIF18B KIF22 KIF2A KLF16 KLF6 KLHDC3 KLHDC4 KMT2B KMT2C KNL1 KNSTRN KPNA3 KPNB1 KRI1 LAMP1 LAMP2 LAMP5 LARS1 LASP1 LAT LDAH LDB1 LDHA LEMD2 LGALS1 LGALS9 LIAT1 LIMD2 LMNA LMNB1 LMO2 LONP2 LPAR2 LRCH3 LRCH4 LRP10 LRP3 LRP8 LRRC14 LRRC41 LSM8 LTC4S LTO1 LTV1 LUC7L LUC7L2 LUC7L3 LYRM7 LYST MACROH2A1 MAD2L2 MAF1 MAFK MAGED2 MAN1A2 MAN2A2 MAN2B1 MAN2C1 MANSC1 MAP1LC3A MAP2K2 MAP4K4 MAP7D1 MAPK12 MAPK14 MAPK1IP1L MAPK7 MAPK8IP3 MAPKAPK5 MARCHF6 MARCHF7 MARK3 MARK4 MARS1 MARVELD1 MAT2A MATCAP1 MATR3 MBD1 MBD3 MBD4 MBD6 MBNL1 MCM3AP MCM7 MCRIP1 MCRIP2 MCUR1 MDK MDM2 MDN1 MED1 MED13L MED15 MED16 MED18 MED22 MED23 MED26 MED28 MED6 MED8 MEF2A MEF2D MEIOB METTL13 METTL17 METTL23 METTL2B METTL3 METTL5 MEX3D MFAP4 MFSD1 MFSD12 MFSD2A MFSD8 MGAT4B MIB2 MICAL1 MICAL2 MICALL1 MICALL2 MIEF1 MIER1 MIIP MKNK2 MKS1 MLC1 MLEC MLKL MLLT1 MLST8 MLX MMP2 MMS19 MNAT1 MOB2 MOGS MOV10 MPHOSPH6 MPHOSPH9 MRC2 MRPL30 MRPL35 MRPL4 MRPL52 MRPL55 MRPL9 MRPS12 MRPS27 MRPS6 MRPS7 MS4A14 MSH2 MSL1 MTA1 MTA2 MTCH1 MTG1 MTMR1 MTMR11 MTRR MTSS2 MTX1 MUS81 MUTYH MVD MVP MXD3 MYB MYBBP1A MYH9 MYL6 MYL6B MYO1F MYO1G MYO9B N4BP2L1 N4BP2L2 NAAA NABP2 NACA NADK NAGA NAIF1 NANS NAP1L1 NAPA NARS1 NASP NAT14 NAXD NBEAL2 NCBP1 NCBP2 NCBP3 NCK1 NCKAP1L NCLN NDOR1 NDRG1 NDUFA10 NDUFB10 NDUFS2 NDUFS3 NDUFV1 NECAB3 NECAP2 NELFCD NET1 NFATC2IP NFE2L1 NFIX NFKBIB NFKBIE NFYC NGLY1 NGRN NIPA1 NIPA2 NIPBL NIPSNAP3A NISCH NIT2 NKG7 NKIRAS2 NKRF NLK NLRC5 NME2 NMT1 NOL6 NOL7 NONO NOP14 NOP2 NOP53 NOP56 NOP58 NPM1 NRDC NREP NRG4 NRSN2 NSMAF NSMCE4A NSMF NT5C2 NUCB1 NUCLEOLIN NUDT17 NUF2 NUMA1 NUP50 NUP62 NXF1 NXF3 OAS2 OAZ1 OBSL1 OCEL1 ODF2 OGA OGFR OGT ORAI3 ORC2 ORMDL1 ORMDL3 OS9 OSBPL5 OSBPL9 OSGEP OSGEPL1 OTUB1 OXA1L P2RY6 P3H1 P4HB PABIR2 PABPC1 PABPC1L PABPC4 PABPN1 PAFAH1B1 PAN2 PANK2 PAPOLA PARG PARP6 PARVG PAXBP1 PCBP2 PCCB PCDHGC3 PCGF3 PCID2 PCM1 PCNA PCNT PCNX1 PCNX4 PDAP1 PDCD11 PDCD2 PDCD6 PDCD6IP PDE7A PDK1 PDZD7 PELP1 PEX11B PEX19 PEX6 PFDN5 PFKL PGK1 PGM2 PGM3 PGP PHAF1 PHB2 PHF10 PHF23 PHF8 PHKG2 PI4KA PI4KB PIAS1 PIAS3 PIEZO1 PIGQ PIGV PIH1D1 PIK3CD PIN1 PIWIL4 PKN1 PLCB2 PLCD4 PLD1 PLEKHA2 PLEKHG2 PLOD3 PLPPR3 PLTP PLXND1 PMPCB PNISR PNKP PNN PNPLA2 PNPT1 POFUT1 POGK POGZ POLD1 POLD2 POLD4 POLG POLM POLR1C POLR2E POLR3C POMGNT1 POT1 PPAN-P2RY11 PPCS PPIA PPIE PPIF PPIH PPIL2 PPM1G PPOX PPP1CC PPP1R7 PPP4C PPP4R3A PPP6R1 PPT1 PRC1 PRDM15 PREB PRIMPOL PRKAG1 PRKAR2A PRKCD PRKCSH PRKRA PRMT1 PRMT2 PROSER2 PRP4K PRPF3 PRPF38B PRPF39 PRPF40A PRR11 PRR12 PRR14L PRRC1 PRRC2C PRSS12 PSD4 PSMA1 PSMA3 PSMA4 PSMB1 PSMB10 PSMB4 PSMB7 PSMC4 PSMC6 PSMD10 PSMD11 PSMD13 PSMD2 PSMD6 PSME2 PSME3IP1 PSPC1 PTBP1 PTBP2 PTCD3 PTDSS1 PTEN PTGES3 PTGFRN PTK2B PTMA PTOV1 PTPMT1 PTPN1 PTPN18 PTPN2 PTPN6 PXK PYCR1 PYGL QARS1 QKI QRICH1 QSOX1 QTRT1 R3HCC1 R3HDM2 RAB11B RAB11FIP2 RAB24 RAB3GAP1 RAB44 RAB7B RABGGTA RABL2A RABL2B RACK1 RAD21 RAD23A RAD23B RAD54L RAD9A RAF1 RALGAPB RAN RANBP1 RASGRP2 RASSF4 RBBP6 RBBP7 RBCK1 RBL2 RBM12B RBM17 RBM19 RBM25 RBM26 RBM3 RBM39 RBM4 RBM5 RBM6 RBM8A RBMX RCC2 RCCD1 RCN1 REEP6 RELA REPIN1 RER1 RESF1 RET RETREG2 REV1 REX1BD RFTN1 RFX5 RFX7 RFXANK RFXAP RGPD1 RGPD2 RGS18 RHBDD3 RHOBTB3 RHOT2 RIF1 RMDN3 RNASEH2A RNF10 RNF123 RNF157 RNF169 RNF187 RNF213 RNF214 RNF40 RNFT1 RNMT RNPC3 RNPS1 RO60 RPA2 RPL10 RPL10A RPL17 RPL17-C18orf32 RPL22 RPL24 RPL27 RPL29 RPL30 RPL31 RPL36 RPL36A-HNRNPH2 RPL37A RPL38 RPL4 RPL41 RPL6 RPL7 RPL7A RPL8 RPL9 RPLP0 RPN2 RPP14 RPRD1A RPS11 RPS14 RPS16 RPS2 RPS21 RPS23 RPS24 RPS25 RPS27 RPS27A RPS3A RPS4X RPS6KA1 RPS6KB1 RPS6KB2 RPS7 RRBP1 RRM2B RRP36 RSRP1 RTN4 RUSF1 RUVBL1 RUVBL2 RWDD2B RWDD3 S100A4 SAC3D1 SAFB SAFB2 SAMD4B SAMD9L SAP25 SAP30BP SATB1 SATB2 SAV1 SC5D SCAND1 SCMH1 SCML2 SCYL1 SDF4 SEC14L1 SEC23IP SEC24C SEC31A SEC61A1 SEC61B SEC62 SEH1L SELENOS SEMA4A SEMA4B SENP5 SEPTIN2 SEPTIN5 SEPTIN9 SERF2 SERP1 SERPINH1 SERTAD3 SETD4 SETDB1 SF1 SF3B1 SFPQ SGSM3 SH3BP1 SH3GLB2 SHARPIN SHKBP1 SHLD2 SHOX2 SIAH2 SIDT2 SIL1 SIMC1 SIPA1 SIRT7 SLAIN2 SLC10A3 SLC11A2 SLC16A3 SLC17A9 SLC19A1 SLC22A15 SLC25A23 SLC25A28 SLC25A3 SLC25A37 SLC25A39 SLC25A40 SLC25A51 SLC29A1 SLC2A5 SLC33A1 SLC35A1 SLC35A5 SLC35B1 SLC35B4 SLC35E1 SLC35F5 SLC35H1 SLC38A10 SLC38A12 SLC39A13 SLC39A4 SLC39A9 SLC3A2 SLC41A3 SLC48A1 SLC52A2 SLC5A6 SLC66A1 SLC67A2 SLC75A1 SLC7A6 SLC9A1 SLFN11 SLFN13 SLTM SMAP2 SMARCC2 SMARCD1 SMC4 SMIM13 SMIM7 SMUG1 SNAPC3 SNRNP27 SNRNP70 SNRPA SNRPA1 SNRPD3 SNX1 SNX12 SNX17 SNX20 SNX33 SNX5 SOCS2 SON SORBS3 SORCS2 SORD SPAG5 SPATA24 SPATA2L SPDYE3 SPG11 SPPL2B SPRYD3 SREBF1 SREK1 SRGAP2 SRP9 SRPK1 SRPK3 SRRM2 SRRT SRSF10 SRSF11 SRSF3 SRSF5 SRSF6 SRSF7 SRSF9 SS18L1 SSBP4 SSH3 SSR1 SSR2 SSRP1 ST7L STAC3 STAT2 STAT6 STIL STING1 STK10 STK11 STK11IP STK4 STMN1 STOML2 STRADA STRIP1 STX4 STXBP2 STXBP3 STXBP5 STYX SUGP2 SUN2 SUOX SUPT20H SUPT7L SUZ12 SYMPK SYTL1 TADA3 TAF13 TAF1C TAF1D TAF7 TAFAZZIN TAOK2 TAOK3 TAPBPL TARBP1 TARDBP TAX1BP1 TBC1D10C TBC1D12 TBC1D20 TBC1D9B TBP TBX18 TCEA2 TCEAL8 TCERG1 TCF3 TCIRG1 TCP1 TECPR1 TENT2 TFCP2 TFDP1 TFEC TFRC TGOLN2 THEM6 THOC1 THOC6 THUMPD1 TIA1 TIAL1 TIMELESS TIMM17B TIMM21 TIMM23B TIMMDC1 TINF2 TJAP1 TK2 TLCD1 TLCD3A TLCD4-RWDD3 TLDC2 TLE3 TMCC1 TMCO4 TMEM109 TMEM138 TMEM168 TMEM170A TMEM183A TMEM184C TMEM205 TMEM214 TMEM219 TMEM259 TMEM268 TMEM33 TMEM41B TMEM43 TMEM79 TMEM80 TMOD3 TMUB2 TMX2 TNFAIP2 TNFRSF10B TNFRSF1A TNFSF13 TNPO2 TOMM40 TONSL TOP2A TOP2B TOPBP1 TOR2A TPM3 TPM4 TPP2 TRA2A TRA2B TRABD TRAF4 TRAF7 TRAPPC11 TRAPPC5 TRERF1 TRIM14 TRIM21 TRIM28 TRIM33 TRIM35 TRIM41 TRIM46 TRIM5 TRIM59 TRIP12 TRIP13 TRIP6 TRMT1 TRMT2A TROAP TRPC4AP TRPM2 TSACC TSEN2 TSLIG2 TSN TSNAX TSPAN9 TSSC4 TTC1 TTC14 TTC9C TTF2 TTI1 TTLL3 TTN TTYH3 TUBE1 TUBGCP3 TUBGCP6 TUFM TULP3 TWNK TXNDC12 TXNRD1 TYK2 TYROBP TYW2 TYW3 U2AF2 U2SURP UAP1 UAP1L1 UBA3 UBA7 UBAP2L UBE2D2 UBE2D3 UBE2G2 UBE2M UBE2Q1 UBE2T UBL4A UBL5 UBP1 UBR5 UBXN11 UBXN4 UBXN6 UHRF2 ULK3 UNC119 UNC13D UNC45A UPF1 UPF3A UQCRC1 UQCRC2 URI1 USF1 USP19 USP20 USP21 USP3 USP34 USP36 USP39 USP7 UTP6 VAT1 VAV1 VDAC2 VEGFA VIM VPS28 WAC WAPL WBP2 WDR26 WDR27 WDR33 WDR4 WDR45B WDR5 WDR6 WDR74 WDR90 WDR91 WDTC1 WRAP73 XAB2 XAF1 XIAP XPNPEP1 XPO1 XPOT YARS1 YBX1 YME1L1 YTHDC2 YWHAZ YY1AP1 ZBED11 ZBED5 ZBTB35 ZBTB38 ZBTB44 ZBTB46 ZBTB47 ZC3H11A ZC3HAV1L ZCCHC14 ZDHHC18 ZDHHC20 ZDHHC6 ZDHHC7 ZEB2 ZFC3H1 ZFYVE1 ZIC2 ZKSCAN1 ZMIZ2 ZMYM2 ZMYND19 ZNF101 ZNF12 ZNF148 ZNF207 ZNF213 ZNF224 ZNF275 ZNF282 ZNF316 ZNF324 ZNF384 ZNF394 ZNF430 ZNF438 ZNF480 ZNF500 ZNF512B ZNF516 ZNF518A ZNF589 ZNF592 ZNF598 ZNF621 ZNF655 ZNF692 ZNF740 ZNF746 ZNF747 ZNF76 ZNF766 ZNF773 ZNF775 ZNF814 ZNF841 ZNF865 ZNG1A ZNG1B ZNHIT6 ZRANB2 ZSCAN31 ZSWIM8 ZSWIM9 ZWINT ZYG11B ZYX

Column: NIHMS1539058-supplement-Table_S2.xlsx-Table_2_1-Unnamed_1
Caption: 2974 retained introns (RIs) in the transcriptome of THP-1 cells (Extended Data Fig. 4a, **Supplementary Table 2**)
Genes (1674): AAMP ABHD17A ACAA1 ACAD10 ACAD9 ACADVL ACCS ACIN1 ACOX1 ACOXL ACSF3 ACTB ACTG1 ACTMAP ACTR1B ADAM10 ADAM15 ADAR ADAT1 ADAT2 ADD1 ADRM1 AEBP2 AGAP6 AGO4 AGPAT2 AHSA1 AJUBA AK2 AKAP1 AKAP13 AKAP8 AKAP8L AKR1A1 AKT1 ALDH4A1 ALDOA ALKBH6 AMPD2 AMZ2 ANAPC1 ANAPC5 ANKLE1 ANKMY1 ANKRD10 ANKRD11 ANKRD13D ANKRD28 ANKRD52 ANKZF1 ANPEP ANTXR2 AP1S3 AP2A1 AP2M1 AP3M2 AP5M1 AP5Z1 APAF1 APBB3 APC2 APEX1 APH1A APOC2 APOO ARAF ARFGAP1 ARFIP2 ARFRP1 ARGLU1 ARHGAP30 ARHGAP35 ARHGAP4 ARHGAP45 ARHGAP9 ARHGEF1 ARHGEF11 ARHGEF18 ARHGEF2 ARHGEF7 ARID1B ARID3B ARL13B ARMC5 ARMC9 ARMH1 ARMH4 ARSA ARSD ASAH1 ASB1 ASB13 ASTE1 ATAD1 ATG13 ATG16L2 ATG4B ATIC ATL2 ATP2A2 ATP2A3 ATP2B4 ATP5F1B ATP5F1C ATP5F1D ATP5IF1 ATP6V1D ATP8B3 ATPAF1 ATRIP ATXN2L AURKB AVL9 BAP1 BAX BAZ1B BAZ2A BAZ2B BCKDHB BCKDK BCL2 BCL2L11 BCL2L2 BCL2L2-PABPN1 BCLAF1 BCS1L BET1 BIN2 BIRC2 BIVM-ERCC5 BLTP3A BMP8B BORCS7 BPNT1 BRAT1 BRCA2 BRD7 BRPF1 BRWD1 BTK BUB3 C11orf24 C11orf98 C14orf93 C17orf58 C18orf54 C19orf25 C1orf159 C20orf96 C21orf58 C2CD2L C2orf42 C5orf24 C5orf34 C8orf33 C8orf82 CACNA2D4 CACTIN CALM2 CALR CALU CAMSAP1 CANT1 CAP1 CAPN15 CAPZA1 CARD8 CARD9 CARS2 CASC3 CASP1 CBL CBX3 CCDC137 CCDC14 CCDC30 CCDC39 CCDC57 CCDC86 CCDC88B CCDC88C CCM2 CCND3 CCNG1 CCNL1 CCNT2 CCPG1 CCR2 CCT3 CCT6A CCT8 CCZ1B CD164 CD276 CD37 CD46 CD70 CDC16 CDC20 CDC25A CDC37 CDC42EP3 CDC42SE1 CDC42SE2 CDCA4 CDCA7 CDCA8 CDIPT CDK1 CDK10 CDK13 CDK17 CDK5RAP1 CDK5RAP3 CDT1 CELF1 CELF2 CENPE CENPN CENPT CENPV CEP350 CEP85 CERKL CERS1 CERS2 CES2 CFAP298 CFAP410 CGGBP1 CHAC1 CHD1L CHD2 CHD3 CHEK1 CHFR CHI3L1 CHKB CHPF2 CHST13 CHTF18 CHTF8 CHTOP CIAO1 CIRBP CIZ1 CKAP2L CKLF-CMTM1 CLASRP CLCN7 CLDND1 CLEC11A CLIC4 CLK1 CLK4 CLN3 CMTM1 CMTR1 CNBP CNEP1R1 CNIH4 CNOT7 CNPY3 CNTROB COA6 COASY COG4 COL4A2 COL9A3 COLGALT1 COMMD3 COMMD3-BMI1 COMMD4 COMMD9 COPB1 COPB2 COPS5 COPS7B COPS8 COQ10A COQ4 COQ7 COQ8A COQ9 CORO1A CORO1C COX4I1 COX7A2 CPAP CPNE1 CPT1B CRACR2A CRBN CREB1 CREBZF CRKL CRLF1 CRLF3 CS CSDE1 CSF2RB CSF3R CSK CSNK1A1 CSNK1D CSNK1E CSTF3 CTDNEP1 CTNNB1 CTPS1 CTSS CUL5 CWF19L1 CXXC1 CXXC5 CYB561A3 CYBA CYLD CYP1B1 CYTH2 CYTH4 DAP3 DAZAP1 DBF4B DCAF11 DCAF15 DCAF7 DCAF8 DCLRE1B DCLRE1C DDA1 DDIT3 DDX17 DDX20 DDX23 DDX27 DDX39A DDX3Y DDX5 DDX56 DEDD DEF8 DEGS1 DEK DELE1 DENND4B DENND4C DET1 DGAT1 DGKZ DHCR24 DHCR7 DHX15 DHX30 DHX8 DICER1 DIDO1 DIMT1 DIS3 DIS3L DKC1 DLGAP4 DLST DMAC2 DMXL2 DNAJB12 DNAJC4 DNAJC9 DNM1L DNMT1 DNPH1 DOCK8 DOK3 DONSON DR1 DRC8 DSN1 DTD2 DUSP3 DYNC1LI2 DYNLT5 E2F4 EARS2 ECH1 ECHDC2 EDC4 EDEM3 EDF1 EDRF1 EEF1A1 EEF1B2 EFCAB10 EHBP1L1 EIF2A EIF2AK1 EIF2B4 EIF2B5 EIF2S3 EIF3B EIF3G EIF3M EIF4A1 EIF4G1 EIF4G2 EIF5 EIF6 ELOB ELOVL1 ELP5 EMC10 EME1 ENDOV ENG ENOSF1 ENTR1 EPB41 EPB41L2 EPHX1 EPOR ERAL1 ERAP1 ERCC3 ERCC5 ERI1 ERLIN1 ESD EVL EWSR1 EXO5 EXOSC7 EXOSC8 EXOSC9 EZH2 FAAP24 FAM120A FAM193B FAM204A FAM32A FAM3A FAM76B FANCA FANCL FASN FASTK FASTKD3 FASTKD4 FBRS FBXL15 FBXL6 FBXO22 FBXO8 FBXO9 FDPS FEM1B FEN1 FES FGD1 FGFR1OP2 FHIP1B FHIP2B FHOD1 FIGNL1 FILIP1L FKBP1A FKBP2 FKBP4 FLII FLNA FLYWCH1 FMC1-LUC7L2 FMNL1 FMO5 FNBP4 FPGT FRY FTL FUBP1 FUCA2 FUS FXR1 FYCO1 FYRD1 FZD6 GANAB GAPDH GAREM2 GARIN2 GART GATD1 GBA2 GCDH GDAP2 GDF11 GEMIN4 GGA2 GGA3 GIGYF1 GLA GLG1 GLMP GLT8D1 GLUD1 GLUL GLYR1 GMFG GMPPB GNAI2 GNAS GNB2 GNE GNL3 GNPNAT1 GOLGA3 GOLM2 GON4L GOSR2 GPAT4 GPATCH2L GPHN GPHRA GPN2 GPR108 GPR160 GRAMD1B GRB2 GRINA GRIPAP1 GRK2 GRN GRSF1 GSE1 GSK3A GSS GSTK1 GTF3C2 GTPBP2 GTPBP3 GUCD1 H2AZ2 H2BC18 H6PD HADHA HAGHL HAX1 HBS1L HDAC1 HDAC6 HDGF HECTD4 HGS HIBCH HLA-A HLTF HM13 HMBOX1 HMG20B HMGA1 HMGB1 HMGN1 HMGN2 HMGN3 HMGXB3 HNRNPA1 HNRNPA2B1 HNRNPA3 HNRNPC HNRNPD HNRNPDL HNRNPH1 HNRNPK HNRNPL HNRNPLL HNRNPM HNRNPU HNRNPUL1 HOMER3 HOMEZ HOXA10 HOXA9 HP1BP3 HSDL1 HSF1 HSH2D HSP90AB1 HSP90B1 HSPA14 HSPA9 HSPD1 HSPH1 HYOU1 IARS1 ICMT IDH1 IDH3B IDH3G IFFO1 IFRD2 IFT27 IFT88 IKBKB IL17RC IL1RN ILF2 ILF3 ILKAP IMPACT IMPDH1 IMPDH2 INAVA INCENP ING5 INO80 INPP5D INPPL1 INTS11 INTS6 INTS6L IP6K2 IPCEF1 IQGAP3 IQSEC1 IRAK1 IRF8 IRF9 ISG20L2 IST1 ITGA4 ITGAX ITM2B ITPRID2 IVNS1ABP JAK2 JMJD1C JRK JTB KAT8 KATNB1 KATNBL1 KCNN4 KCTD15 KDM2B KDM3B KDM5C KHDC1 KHDC4 KHSRP KIAA0930 KIF17 KIF18B KIF22 KIF2A KLF16 KLF6 KLHDC3 KLHDC4 KMT2B KMT2C KNL1 KNSTRN KPNA3 KPNB1 KRI1 LAMP1 LAMP2 LAMP5 LARS1 LASP1 LAT LDAH LDB1 LDHA LEMD2 LGALS1 LGALS9 LIAT1 LIMD2 LMNA LMNB1 LMO2 LONP2 LPAR2 LRCH3 LRCH4 LRP10 LRP3 LRP8 LRRC14 LRRC41 LSM8 LTC4S LTO1 LTV1 LUC7L LUC7L2 LUC7L3 LYRM7 LYST MACROH2A1 MAD2L2 MAF1 MAFK MAGED2 MAN1A2 MAN2A2 MAN2B1 MAN2C1 MANSC1 MAP1LC3A MAP2K2 MAP4K4 MAP7D1 MAPK12 MAPK14 MAPK1IP1L MAPK7 MAPK8IP3 MAPKAPK5 MARK3 MARK4 MARVELD1 MAT2A MATCAP1 MATR3 MBD1 MBD3 MBD4 MBD6 MBNL1 MCM3AP MCM7 MCRIP1 MCRIP2 MCUR1 MDK MDM2 MDN1 MED1 MED13L MED15 MED16 MED18 MED22 MED23 MED26 MED28 MED6 MED8 MEF2A MEF2D MEIOB METTL13 METTL17 METTL23 METTL2B METTL3 METTL5 MEX3D MFAP4 MFSD1 MFSD12 MFSD2A MFSD8 MGAT4B MIB2 MICAL1 MICAL2 MICALL1 MICALL2 MIEF1 MIER1 MIIP MKNK2 MKS1 MLC1 MLEC MLKL MLLT1 MLST8 MLX MMP2 MMS19 MNAT1 MOB2 MOGS MOV10 MPHOSPH6 MPHOSPH9 MRC2 MRPL30 MRPL35 MRPL4 MRPL52 MRPL55 MRPL9 MRPS12 MRPS27 MRPS6 MRPS7 MS4A14 MSH2 MSL1 MTA1 MTA2 MTCH1 MTG1 MTMR1 MTMR11 MTRR MTSS2 MTX1 MUS81 MUTYH MVD MVP MXD3 MYB MYBBP1A MYH9 MYL6 MYL6B MYO1F MYO1G MYO9B N4BP2L1 N4BP2L2 NAAA NABP2 NACA NADK NAGA NAIF1 NANS NAP1L1 NAPA NARS1 NASP NAT14 NAXD NBEAL2 NCBP1 NCBP2 NCBP3 NCK1 NCKAP1L NCLN NDOR1 NDRG1 NDUFA10 NDUFB10 NDUFS2 NDUFS3 NDUFV1 NECAB3 NECAP2 NELFCD NET1 NFATC2IP NFE2L1 NFIX NFKBIB NFKBIE NFYC NGLY1 NGRN NIPA1 NIPA2 NIPBL NIPSNAP3A NISCH NIT2 NKG7 NKIRAS2 NKRF NLK NLRC5 NME2 NMT1 NOL6 NOL7 NOMO2 NONO NOP14 NOP2 NOP53 NOP56 NOP58 NPEPL1 NPM1 NRDC NREP NRG4 NRSN2 NSMAF NSMCE4A NSMF NT5C2 NUCB1 NUCLEOLIN NUDT17 NUF2 NUMA1 NUP50 NUP62 NXF1 NXF3 OAS2 OAZ1 OBSL1 OCEL1 ODF2 OGA OGFR OGT ORAI3 ORC2 ORMDL1 ORMDL3 OS9 OSBPL5 OSBPL9 OSGEP OSGEPL1 OTUB1 OXA1L P2RY6 P3H1 P4HB PABIR2 PABPC1 PABPC1L PABPC4 PABPN1 PAFAH1B1 PAN2 PANK2 PAPOLA PARG PARP6 PARVG PAXBP1 PCBP2 PCCB PCDHGC3 PCGF3 PCID2 PCM1 PCNA PCNT PCNX1 PCNX4 PDAP1 PDCD11 PDCD2 PDCD6 PDCD6IP PDE7A PDK1 PDZD7 PELP1 PEX11B PEX19 PEX6 PFDN5 PFKL PGK1 PGM2 PGM3 PGP PHAF1 PHB2 PHF10 PHF23 PHF8 PHKG2 PI4KA PI4KB PIAS1 PIAS3 PIEZO1 PIGQ PIGV PIH1D1 PIK3CD PIN1 PIWIL4 PKN1 PLCB2 PLCD4 PLD1 PLEKHA2 PLEKHG2 PLOD3 PLPPR3 PLTP PLXND1 PMPCB PNISR PNKP PNN PNPLA2 PNPT1 POFUT1 POGK POGZ POLD1 POLD2 POLD4 POLG POLM POLR1C POLR2E POLR3C POMGNT1 POT1 PPAN-P2RY11 PPCS PPIA PPIE PPIF PPIH PPIL2 PPM1G PPOX PPP1CC PPP1R7 PPP4C PPP4R3A PPP6R1 PPT1 PRC1 PRDM15 PREB PRIMPOL PRKAG1 PRKAR2A PRKCD PRKCSH PRKRA PRMT1 PRMT2 PROSER2 PRP4K PRPF3 PRPF38B PRPF39 PRPF40A PRR11 PRR12 PRR14L PRRC1 PRRC2C PRSS12 PSD4 PSMA1 PSMA3 PSMA4 PSMB1 PSMB10 PSMB4 PSMB7 PSMC4 PSMC6 PSMD10 PSMD11 PSMD13 PSMD2 PSMD6 PSME2 PSME3IP1 PSPC1 PTBP1 PTBP2 PTCD3 PTDSS1 PTEN PTGES3 PTGFRN PTK2B PTMA PTOV1 PTPMT1 PTPN1 PTPN18 PTPN2 PTPN6 PXK PYCR1 PYGL QKI QRICH1 QSOX1 QTRT1 R3HCC1 R3HDM2 RAB11B RAB11FIP2 RAB24 RAB3GAP1 RAB44 RAB7B RABGGTA RABL2A RABL2B RACK1 RAD21 RAD23A RAD23B RAD54L RAD9A RAF1 RALGAPB RAN RANBP1 RASGRP2 RASSF4 RBBP6 RBBP7 RBCK1 RBL2 RBM12B RBM17 RBM19 RBM25 RBM26 RBM3 RBM39 RBM4 RBM5 RBM6 RBM8A RBMX RCC2 RCCD1 RCN1 REEP6 RELA REPIN1 RER1 RESF1 RET RETREG2 REV1 REX1BD RFTN1 RFX5 RFX7 RFXANK RFXAP RGPD1 RGPD2 RGS18 RHBDD3 RHOBTB3 RHOT2 RIF1 RMDN3 RNASEH2A RNF10 RNF123 RNF157 RNF169 RNF187 RNF213 RNF214 RNF40 RNFT1 RNMT RNPC3 RNPS1 RO60 RPA2 RPL10 RPL10A RPL17 RPL17-C18orf32 RPL22 RPL24 RPL27 RPL29 RPL30 RPL31 RPL36 RPL36A-HNRNPH2 RPL37A RPL38 RPL4 RPL41 RPL6 RPL7 RPL7A RPL8 RPL9 RPLP0 RPN2 RPP14 RPRD1A RPS11 RPS14 RPS16 RPS2 RPS21 RPS23 RPS24 RPS25 RPS27 RPS27A RPS3A RPS4X RPS6KA1 RPS6KB1 RPS6KB2 RPS7 RRBP1 RRM2B RRP36 RSRP1 RTN4 RUSF1 RUVBL1 RUVBL2 RWDD2B RWDD3 S100A4 SAC3D1 SAFB SAFB2 SAMD4B SAMD9L SAP25 SAP30BP SATB1 SATB2 SAV1 SC5D SCAND1 SCMH1 SCML2 SCYL1 SDF4 SEC14L1 SEC23IP SEC24C SEC31A SEC61A1 SEC61B SEC62 SEH1L SELENOS SEMA4A SEMA4B SENP5 SERF2 SERP1 SERPINH1 SERTAD3 SETD4 SETDB1 SF1 SF3B1 SFPQ SGSM3 SH3BP1 SH3GLB2 SHARPIN SHKBP1 SHLD2 SHOX2 SIAH2 SIDT2 SIL1 SIMC1 SIPA1 SIRT7 SLAIN2 SLC10A3 SLC11A2 SLC16A3 SLC17A9 SLC19A1 SLC22A15 SLC25A23 SLC25A28 SLC25A3 SLC25A37 SLC25A39 SLC25A40 SLC25A51 SLC29A1 SLC2A5 SLC33A1 SLC35A1 SLC35A5 SLC35B1 SLC35B4 SLC35E1 SLC35E2B SLC35F5 SLC35H1 SLC38A10 SLC38A12 SLC39A13 SLC39A4 SLC39A9 SLC3A2 SLC41A3 SLC48A1 SLC52A2 SLC5A6 SLC66A1 SLC67A2 SLC75A1 SLC7A6 SLC9A1 SLFN11 SLFN13 SLTM SMAP2 SMARCC2 SMARCD1 SMC4 SMIM13 SMIM7 SMUG1 SNAPC3 SNRNP27 SNRNP70 SNRPA SNRPA1 SNRPD3 SNX1 SNX12 SNX17 SNX20 SNX33 SNX5 SOCS2 SOD2 SON SORBS3 SORCS2 SORD SPAG5 SPATA24 SPATA2L SPDYE3 SPG11 SPPL2B SPRYD3 SREBF1 SREK1 SRGAP2 SRP9 SRPK1 SRPK3 SRRM2 SRRT SRSF10 SRSF11 SRSF3 SRSF5 SRSF6 SRSF7 SRSF9 SS18L1 SSBP4 SSH3 SSR1 SSR2 SSRP1 ST7L STAC3 STAT2 STAT6 STIL STING1 STK10 STK11 STK11IP STK4 STMN1 STOML2 STRADA STRIP1 STX4 STXBP2 STXBP3 STXBP5 STYX SUGP2 SUN2 SUOX SUPT20H SUPT7L SUZ12 SYMPK SYTL1 TADA3 TAF13 TAF1C TAF1D TAF7 TAOK2 TAOK3 TAPBPL TARBP1 TARDBP TAX1BP1 TBC1D10C TBC1D12 TBC1D20 TBC1D9B TBCE TBP TBX18 TCEA2 TCEAL8 TCERG1 TCF3 TCIRG1 TCP1 TECPR1 TENT2 TFCP2 TFDP1 TFEC TFRC TGOLN2 THEM6 THOC1 THOC6 THUMPD1 TIA1 TIAL1 TIMELESS TIMM17B TIMM21 TIMM23B TIMMDC1 TINF2 TJAP1 TK2 TLCD1 TLCD3A TLCD4-RWDD3 TLDC2 TLE3 TMCC1 TMCO4 TMEM109 TMEM138 TMEM168 TMEM170A TMEM183A TMEM184C TMEM205 TMEM214 TMEM219 TMEM259 TMEM268 TMEM33 TMEM41B TMEM43 TMEM79 TMEM80 TMOD3 TMUB2 TMX2 TNFAIP2 TNFRSF10B TNFRSF1A TNFSF13 TNPO2 TOMM40 TONSL TOP2A TOP2B TOPBP1 TOR2A TPM3 TPM4 TPP2 TRA2A TRA2B TRABD TRAF4 TRAF7 TRAPPC11 TRAPPC5 TRERF1 TRIM14 TRIM21 TRIM28 TRIM33 TRIM35 TRIM41 TRIM46 TRIM5 TRIM59 TRIP12 TRIP13 TRIP6 TRMT1 TRMT2A TROAP TRPC4AP TRPM2 TSACC TSEN2 TSLIG2 TSN TSNAX TSPAN9 TSSC4 TTC1 TTC14 TTC9C TTF2 TTI1 TTLL3 TTN TTYH3 TUBE1 TUBGCP3 TUBGCP6 TUFM TULP3 TWNK TXNDC12 TXNRD1 TYK2 TYROBP TYW2 TYW3 U2AF2 U2SURP UAP1 UAP1L1 UBA3 UBA7 UBAP2L UBE2D2 UBE2D3 UBE2G2 UBE2M UBE2Q1 UBE2T UBL4A UBL5 UBP1 UBR5 UBXN11 UBXN4 UBXN6 UHRF2 ULK3 UNC119 UNC13D UNC45A UPF1 UPF3A UQCRC1 UQCRC2 URI1 USF1 USP19 USP20 USP21 USP3 USP34 USP36 USP39 USP7 UTP6 VAT1 VAV1 VDAC2 VEGFA VIM VPS28 WAC WAPL WBP2 WDR26 WDR27 WDR33 WDR4 WDR45B WDR5 WDR6 WDR74 WDR90 WDR91 WDTC1 WRAP73 XAB2 XAF1 XIAP XPNPEP1 XPO1 XPOT YARS1 YBX1 YME1L1 YTHDC2 YWHAZ YY1AP1 ZBED11 ZBED5 ZBTB35 ZBTB38 ZBTB44 ZBTB46 ZBTB47 ZC3H11A ZC3HAV1L ZCCHC14 ZDHHC18 ZDHHC20 ZDHHC6 ZDHHC7 ZEB2 ZFC3H1 ZFYVE1 ZIC2 ZKSCAN1 ZMIZ2 ZMYM2 ZMYND19 ZNF101 ZNF117 ZNF12 ZNF148 ZNF207 ZNF213 ZNF224 ZNF275 ZNF282 ZNF316 ZNF324 ZNF384 ZNF394 ZNF430 ZNF438 ZNF480 ZNF500 ZNF512B ZNF516 ZNF518A ZNF589 ZNF592 ZNF598 ZNF621 ZNF655 ZNF692 ZNF740 ZNF746 ZNF747 ZNF76 ZNF766 ZNF773 ZNF775 ZNF814 ZNF841 ZNF865 ZNG1A ZNG1B ZNHIT6 ZRANB2 ZSCAN31 ZSWIM8 ZSWIM9 ZWINT ZYG11B ZYX
